Paper: PMC8113130
Gene lists read by software from the paper's tables and supplementary files (Rummagene). Names were converted to human gene symbols, whatever the organism studied; row order is not kept.

Column: v1.xml-Table_1-Antibody
Genes (5): AQP4, BIN1, CNP, GFAP, SLC1A2
